Gene lists read by software from the paper's tables and supplementary files (Rummagene). Names were converted to human gene symbols, whatever the organism studied; row order is not kept.

Genes (10): BAP1, BRCA2, CHEK2, MEN1, MITF, MSH2, SDHB, STK11, TMEM127, TP53
Column: NIHMS1750435-supplement-1750435_OL_3.xlsx-Sheet1-Unnamed_9
Caption: family history of cancer, but were discordant with the initial, phenotype-directed reason for referral (**Online Resource 3**)

Paper: PMC8934750
